Gene lists read by software from the paper's tables and supplementary files (Rummagene). Names were converted to human gene symbols, whatever the organism studied; row order is not kept.

Genes (17): MRTFA, DNPEP, LYG1, SREBF2, CCDC134, L3MBTL2, TOB2, MEI1, SNU13, LIPT1, LYG2, EP300, TEF, XRCC6, SMIM45, SEPTIN3, REV1
Column: 10194_2024_Article_1802.nxml-Table_1-Gene_symbole; 10194_2024_Article_1802.nxml-Table_1-Ensemeble_ID

Genes (107): APLF, RNF152, XRCC6, MPND, ACO2, LY6G5C, SHISA8, RPSA, GIN1, CFDP1, RCN2, DDX51, AP1G1, C2CD2, RPAP1, RNF115, DOP1B, SLC35C1, ANKK1, PHACTR3, MGAT4A, PIEZO1, TMEM170A, GASK1A, KIF3C, DESI1, ITGB5, PINX1, THBD, MICA, MICALL2, ZKSCAN8, LYG1, NEMP1, IST1, H2BC5, TNPO1, ELMO3, ORC4, ETFA, LRP1, UBE2Q2, GPANK1, SETD4, TMEM51, EP300, POLR3H, LY6G5B, REV1, CYP2D6, FHAD1, SMIM45, STAT6, UFL1, SREBF2, LYVE1, PHACTR1, RGS7BP, ALG12, NOC4L, BABAM2, MARVELD3, MPPED2, ZNF808, ZNF19, JMJD7, PLEKHA1, TGFBR2, HLA-C, PMM1, BCAR1, TEF, TPGS2, ARAP2, CACNA1A, ZNF354B, SNU13, REEP3, TNFRSF13C, ZNF697, MED19, HFE, DTD1, RP1L1, LRRC8B, SLC24A3, BTF3, CYP21A2, FERRY3, CCND2, CCDC134, LYG2, PHLPP2, AFF1, ZNF140, ZSCAN31, ADAMTSL4, CBR1, SCAND3, KARS1, ZBED4, KLF6, PPIP5K2, ZPLD1, CENPM, RERG, NUDT17
Column: 10194_2024_1802_MOESM1_ESM.xlsx-Table_S2-Table_S2_FUSION_identified_144_significant_genes_associated_with_Migraine

Genes (10): LYG2, LYG1, EP300, XRCC6, SREBF2, TEF, REV1, CCDC134, SMIM45, SNU13
Column: 10194_2024_1802_MOESM1_ESM.xlsx-Table_S3-Table_S3_FUSION_identified_12_genes_that_were_significant_in_the_cross-tissue_UTMOST_analysis; 10194_2024_1802_MOESM1_ESM.xlsx-Table_S4-Unnamed_1; 10194_2024_1802_MOESM1_ESM.xlsx-Table_S4-Unnamed_2

Genes (77): GNA15, RIPOR1, RBKS, ZEB2, ADAMTS8, NDUFAF1, EIF5B, REV1, ZIC2, GOLT1B, CBR3, TRIM10, TRIM31, ZNF701, GIN1, MRPL33, RPAP1, HMCN2, PTPRO, ATXN1L, CERS4, IRAG1, CFDP1, IST1, KCNB1, ERI1, ELMO3, THRA, STAT6, ZBED4, FCHO2, DRD2, AP1G1, RERG, KCNK2, TMEM170A, XKR6, MRC1, TMEM266, SREBF2, TRIM40, SOX7, H2BC5, NOL4L, RNF115, ARAP2, RGS7BP, ZNF821, CTCF, PROKR1, APLF, BTBD9, FBXO48, PINX1, CHAF1A, TERT, PRDM16, RRBP1, RTF1, SPRY2, PAM, NOL3, HNRNPU, RGS21, PHACTR1, DDX19B, ABHD16A, DOP1B, FHOD3, CHST6, UFL1, MGME1, ZPLD1, ZNF19, SLC35F3, LRP1, H2AC4
Column: 10194_2024_1802_MOESM1_ESM.xlsx-Table_S5-Table_S5_MAGMA_gene-based_test_identified_89_significant_genes_associated_with_migraine

Genes (74): MRPL33, THRA, RPAP1, CBR3, SOX7, RERG, MGME1, ARAP2, FCHO2, ZIC2, PHACTR1, RGS21, PROKR1, CERS4, TMEM266, CFDP1, KCNB1, PTPRO, EIF5B, GOLT1B, CHAF1A, RIPOR1, DRD2, PAM, GNA15, TRIM31, XKR6, ZNF821, AP1G1, TRIM40, ZNF701, LRP1, ZPLD1, RBKS, ADAMTS8, ELMO3, SLC35F3, CTCF, IRAG1, UFL1, TRIM10, RTF1, FHOD3, PRDM16, BTBD9, HNRNPU, CHST6, ZEB2, RRBP1, RGS7BP, SPRY2, DOP1B, PINX1, REV1, NOL3, ZBED4, ZNF19, HMCN2, APLF, H2BC5, SREBF2, ERI1, TMEM170A, TERT, ATXN1L, FBXO48, KCNK2, NOL4L, ABHD16A, DDX19B, IST1, GIN1, STAT6, NDUFAF1
Column: 10194_2024_1802_MOESM1_ESM.xlsx-Table_S5-Unnamed_2

Paper: PMC11151630
